Paper: PMC13740681
Source: Rummagene, which extracts columns of genes from supplementary tables. Genes are given as human symbols even where the study used another organism, and not in the table's order.

Column: BMRI-2026-6840529-s001.docx-2-Gene_symbol
Genes (29): SIRT1 GPX4 SLC2A1 PTEN KEAP1 SIRT6 IL6 GSK3B IFNG TXNIP VEGFA MAPK8 PTGS2 NOS2 RB1 HMOX1 TLR4 STAT3 LCN2 CREB1 FBXW7 XBP1 SIRT3 HMGB1 HIF1A SOX2 MTOR TP53 IL1B
